Paper: PMC12826753
Gene lists read by software from the paper's tables and supplementary files (Rummagene). Names were converted to human gene symbols, whatever the organism studied; row order is not kept.

Column: KGMI_A_2617699_SM5562.pdf-2-Unnamed_0
Genes (13): BGLAP, CD86, CLDN1, CTSK, GAPDH, IL10, IL6, MRC1, NLRP3, RUNX2, SPP1, TNFRSF11B, TNFSF11

Column: KGMI_A_2617699_SM5562.pdf-3-Antibody
Genes (7): CD86, CLDN1, CTSK, MRC1, NLRP3, RUNX2, TNFSF11
